Paper: PMC7140836
Source: Rummagene, which extracts columns of genes from supplementary tables. Genes are given as human symbols even where the study used another organism, and not in the table's order.

Column: genes-11-00301.nxml--Sample
Caption: with greater than 93.91% of Q30 were obtained in SP, LP, and SLP, respectively (**Table 1**)  Summary of raw reads after quality control and mapping to the reference genomeSP1SP2SP3LP1LP2LP3SLP1SLP2SLP3
Genes (7): RPLP1, RPLP2, SP1, SP2, SP3, SYTL2, SYTL3
